Paper: PMC5544689
Source: Rummagene, which extracts columns of genes from supplementary tables. Genes are given as human symbols even where the study used another organism, and not in the table's order.

Column: 41598_2017_7539_MOESM2_ESM.xls-proteinGroups-Gene_names
Caption: factors we performed label-free quantitative (LFQ) IP-MS on WT and AGO2−/− HEK293T lysates using **1**  Supplementary Dataset 1
Genes (1303): AAR2, AASDHPPT, ABCA13, ABCE1, ABCF1, ABCF2, ACIN1, ACLY, ACOT7, ACTL6A, ACTR1A, ADAR, AFDN, AFG2B, AGAP3, AGO1, AGO2, AGO3, AHCY, AHDC1, AHSA1, AIMP1, AIMP2, AKAP17A, AKAP8L, AKAP9, ALDH18A1, ALDH1B1, ALDOA, ALKBH5, ALYREF, AMOT, ANKZF1, AP1M1, AP2M1, AP2S1, AP3D1, AP3M1, AP3S1, ARCN1, ARF4, ARG1, ARGLU1, ARHGEF2, ARID1A, ARID1B, ARID2, ARL6IP4, ARPC3, ASCC3, ASPH, ATAD5, ATF2, ATF7, ATG4B, ATP10B, ATP2A2, ATP5F1A, ATP5F1B, ATP5F1C, ATP5PO, ATXN2, ATXN2L, AXIN1, BAG2, BAG4, BANF1, BAZ1B, BBX, BCAS2, BCKDHA, BCL7B, BCL7C, BCL9, BCLAF1, BICRA, BIRC6, BLM, BLVRA, BMS1, BOD1L1, BRD7, BRD9, BRIX1, BTF3, BUB3, BUD13, BUD23, BUD31, C19orf53, C1QBP, C1orf35, C8orf33, CAAP1, CACTIN, CACYBP, CAD, CALCOCO2, CALML5, CAND1, CANX, CAPN1, CAPRIN1, CAPZA1, CAPZA2, CAPZB, CARM1, CASC3, CBR1, CBS, CBX3, CBX4, CBX5, CBX8, CCDC12, CCDC137, CCDC59, CCDC86, CCDC9, CCNL1, CCNT1, CCT2, CCT3, CCT4, CCT5, CCT6A, CCT6B, CCT7, CCT8, CD2AP, CDC20, CDC40, CDC42BPA, CDC42EP1, CDC5L, CDCA5, CDCA8, CDK1, CDK12, CDK13, CDK4, CDKN2A, CENPV, CEP170, CFL1, CHD1, CHD1L, CHD2, CHD3, CHD4, CHD8, CHERP, CHLSN, CHTOP, CIRBP, CIT, CKAP2, CKAP4, CKB, CLIC1, CLIC4, CLK2, CLNS1A, CLTC, CMAS, CMTR1, CNNM4, CNP, COIL, COL6A1, COPA, COPB1, COPZ1, COXFA4, CPNE3, CPSF1, CPSF2, CPSF3, CPSF4, CPSF6, CPSF7, CREB5, CRNKL1, CS, CSDE1, CSE1L, CSNK1A1, CSNK1D, CSNK1E, CSNK2A1, CSNK2A2, CSNK2B, CSTF1, CSTF2T, CTPS1, CTR9, CTSA, CTTN, CUL4B, CWC25, CWF19L2, CXXC1, DARS2, DAZAP1, DBR1, DBT, DCAF7, DCD, DCTN1, DDB1, DDOST, DDX1, DDX10, DDX17, DDX18, DDX20, DDX21, DDX23, DDX24, DDX27, DDX31, DDX41, DDX46, DDX47, DDX49, DDX5, DDX50, DDX51, DDX52, DDX54, DDX55, DDX56, DDX6, DEK, DGCR8, DHRS7B, DHX15, DHX16, DHX30, DHX36, DHX37, DHX38, DHX57, DHX8, DHX9, DIAPH1, DICER1, DIS3, DKC1, DLAT, DLD, DLGAP5, DLST, DNAJA1, DNAJA3, DNAJB6, DNAJC2, DNAJC21, DNAJC9, DNMT1, DPF1, DPF2, DPF3, DRG1, DROSHA, DSC1, DSG1, DSP, DUT, DYNC1H1, DYNC2I1, DYNLL1, EBNA1BP2, ECHS1, EEF1B2, EEF1D, EEF1G, EEF2, EEFSEC, EFTUD2, EIF2AK2, EIF2S1, EIF2S2, EIF3A, EIF3B, EIF3D, EIF3F, EIF3G, EIF3I, EIF4A1, EIF4A3, EIF4B, EIF4E, EIF4G1, EIF4G3, EIF5B, EIF6, ELAVL1, ELOA, ELOC, EMD, EME1, EMG1, EML4, ENO1, EOGT, EPRS1, ERAL1, ERH, ERLIN2, ESRRA, ESYT2, ETF1, EWSR1, EXOSC10, EXOSC2, EXOSC3, EXOSC4, EXOSC5, EXOSC6, EXOSC7, EXOSC9, F5, FABP5, FAM120A, FAM222B, FARSA, FARSB, FASN, FAU, FBL, FBLL1, FBLN1, FHL1, FILIP1L, FIP1L1, FLACC1, FLG2, FLNA, FLNB, FLOT1, FLOT2, FMR1, FN3KRP, FNDC3B, FTSJ3, FUBP3, FUS, FXR1, FXR2, FYTTD1, G3BP1, G3BP2, G6PD, GADD45GIP1, GALK1, GANAB, GAPDH, GAR1, GART, GATAD2A, GATAD2B, GATD3, GCLM, GEMIN2, GET4, GFM1, GFPT1, GLB1, GLUL, GLYR1, GMPS, GNL2, GNL3, GPATCH4, GPATCH8, GPHN, GRN, GRSF1, GRWD1, GSN, GSTP1, GTF2E2, GTF3C2, GTPBP1, GTPBP4, GTSE1, H1-0, H1-10, H1-2, H1-3, H1-4, H4C1, HADH, HAT1, HAX1, HCFC1, HDAC1, HDHD5, HDLBP, HEXIM1, HIC2, HMG20A, HMGA1, HMGA2, HMGB3, HNRNPA0, HNRNPA2B1, HNRNPA3, HNRNPAB, HNRNPC, HNRNPD, HNRNPDL, HNRNPF, HNRNPH1, HNRNPH2, HNRNPH3, HNRNPK, HNRNPL, HNRNPLL, HNRNPM, HNRNPR, HNRNPU, HNRNPUL1, HP1BP3, HPRT1, HRH4, HRNR, HSD17B10, HSD17B4, HSP90AA1, HSP90AB1, HSP90B1, HSPA14, HSPA5, HSPA6, HSPA8, HSPA9, HSPB1, HSPD1, HSPH1, HYOU1, IARS1, IGF2BP1, IGF2BP2, IGF2BP3, IGFN1, ILF2, ILF3, IMMT, IMPDH2, INCENP, IRS4, ISG20L2, ITGB3, JPH1, JUN, JUND, JUP, KARS1, KAZN, KCNS3, KCTD12, KCTD3, KHDRBS1, KHDRBS3, KHSRP, KIF11, KIF13B, KIF22, KIF23, KIF2A, KIF2C, KIF4A, KIFC1, KLHL12, KMT2A, KNOP1, KPNA2, KPNA3, KPNA4, KPNA6, KPNB1, KRI1, KRR1, KRT1, KRT10, KRT14, KRT16, KRT17, KRT2, KRT4, KRT5, KRT6A, KRT72, KRT78, KRT80, KRT9, KTN1, KYAT3, LANCL1, LARP1, LARP7, LBR, LDHA, LDHB, LIG3, LLPH, LMNA, LMNB1, LPIN3, LRRC40, LRRC47, LRRC59, LRRFIP1, LSM12, LSM14A, LSM14B, LTV1, LUC7L, LUC7L2, LUC7L3, LUZP1, LYAR, LYZ, MACF1, MAGI1, MAGOHB, MAGT1, MAML2, MAP1B, MAP4, MAP4K4, MAP7D1, MAPK1, MAPK1IP1L, MAPRE1, MAPRE2, MAT2A, MATR3, MAZ, MBD3, MCCC2, MCM2, MCM3, MCM4, MCM5, MCM6, MCM7, MCRIP1, MCTS1, MDH2, MECP2, MED1, MEPCE, MFAP1, MIA2, MIA3, MIF, MKI67, MKRN2, MLLT10, MLLT6, MMP3, MORF4L2, MOV10, MPRIP, MRE11, MRI1, MRPL1, MRPL11, MRPL13, MRPL14, MRPL15, MRPL17, MRPL18, MRPL19, MRPL2, MRPL20, MRPL21, MRPL22, MRPL23, MRPL24, MRPL27, MRPL28, MRPL3, MRPL37, MRPL38, MRPL39, MRPL4, MRPL40, MRPL41, MRPL43, MRPL44, MRPL45, MRPL46, MRPL47, MRPL48, MRPL49, MRPL50, MRPL51, MRPL54, MRPL57, MRPL58, MRPL9, MRPS10, MRPS11, MRPS14, MRPS15, MRPS16, MRPS17, MRPS18A, MRPS18B, MRPS2, MRPS21, MRPS22, MRPS23, MRPS24, MRPS25, MRPS26, MRPS27, MRPS31, MRPS34, MRPS35, MRPS5, MRPS6, MRPS9, MRTO4, MSH2, MSH6, MSI2, MSN, MT-CO2, MTA1, MTCL2, MTDH, MTHFD1, MTHFD1L, MTREX, MVB12A, MVB12B, MYBBP1A, MYCBP2, MYH10, MYH14, MYH9, MYL6, MYO5A, NAA10, NAA40, NACC2, NAIF1, NAP1L1, NARS1, NAT10, NBN, NCAPH, NCBP1, NCBP3, NCOA5, NDUFA10, NDUFA13, NDUFS3, NDUFS7, NEK9, NELFE, NEMF, NFX1, NFXL1, NHP2, NIFK, NIP7, NKAP, NKAPD1, NKRF, NKTR, NLK, NMT1, NOB1, NOC3L, NOL10, NOLC1, NOM1, NONO, NOP10, NOP16, NOP2, NOP56, NOP58, NOSIP, NPEPPS, NPM1, NPM3, NSA2, NSD2, NSF, NSRP1, NSUN2, NUCLEOLIN, NUFIP2, NUMA1, NUP210, NUP93, NUSAP1, NVL, NXF1, OFD1, OGDH, OTUB1, PA2G4, PABPC1, PABPC4, PABPN1, PACSIN3, PAICS, PAK1IP1, PARP1, PARP2, PATZ1, PAWR, PBRM1, PCBP1, PCBP2, PCF11, PCK2, PCMT1, PCNA, PCNT, PDCD11, PDCD6IP, PDE12, PDHA1, PDHB, PDHX, PDIA3, PDIA6, PDK2, PDK3, PDLIM7, PDS5B, PFAS, PFDN2, PFKL, PFKM, PFN1, PFN2, PGAM5, PGD, PGK1, PHB1, PHB2, PHF10, PHF14, PHF2, PHF3, PHF6, PHGDH, PHRF1, PIN1, PINX1, PKM, PKN2, PLEKHA5, PLOD1, PLOD3, PLRG1, PLS3, PNN, POLD1, POLR1C, POLR1E, POLR1G, POLR2E, POP1, POP7, POU3F1, PPA1, PPFIA1, PPHLN1, PPIA, PPIG, PPIL1, PPIL2, PPIL4, PPM1F, PPM1G, PPME1, PPP1CA, PPP1CB, PPP1CC, PPP1R10, PPP2R1A, PPP2R2A, PPP2R2D, PRC1, PRDX1, PRDX2, PRDX3, PRDX5, PRDX6, PRKAR2A, PRKDC, PRKRA, PRMT1, PRMT5, PROC, PRP4K, PRPF19, PRPF3, PRPF38A, PRPF38B, PRPF4, PRPF40A, PRPF8, PRRC1, PRRC2A, PRRC2B, PRRC2C, PSIP1, PSMA5, PSMA6, PSMC1, PSMD14, PSMD3, PSMD4, PSMF1, PSPC1, PSRC1, PTBP1, PTCD3, PTMA, PUF60, PURB, PWP1, PYCR1, PYCR2, PYCR3, PYGL, PYM1, QKI, RACGAP1, RACK1, RAD50, RAE1, RAI14, RALY, RAN, RANBP1, RANBP9, RARS1, RBBP4, RBBP5, RBBP6, RBBP7, RBM10, RBM12, RBM12B, RBM14, RBM15, RBM15B, RBM17, RBM22, RBM25, RBM26, RBM27, RBM28, RBM33, RBM34, RBM39, RBM4, RBM4B, RBM6, RBM7, RBM8A, RBMX, RBMX2, RBMXL1, RCC2, RCN2, RDX, RECQL, REPIN1, REXO4, RFC1, RFC2, RIOK1, RIOX2, RNF2, RNF20, RNF40, RNH1, RNMT, RNPC3, RNPEP, RNPS1, RO60, ROCK1, RP9, RPA1, RPA2, RPA3, RPF1, RPL10A, RPL11, RPL12, RPL13, RPL13A, RPL14, RPL15, RPL17, RPL18, RPL18A, RPL19, RPL21, RPL22, RPL23, RPL23A, RPL24, RPL26, RPL26L1, RPL27, RPL27A, RPL28, RPL29, RPL3, RPL30, RPL31, RPL32, RPL34, RPL35, RPL35A, RPL36, RPL36A, RPL36AL, RPL37, RPL37A, RPL38, RPL4, RPL5, RPL6, RPL7, RPL7A, RPL8, RPL9, RPLP2, RPN1, RPN2, RPP40, RPS10, RPS11, RPS12, RPS13, RPS14, RPS15, RPS15A, RPS16, RPS18, RPS19BP1, RPS2, RPS20, RPS21, RPS23, RPS24, RPS25, RPS27, RPS27L, RPS28, RPS29, RPS3, RPS3A, RPS4X, RPS6, RPS7, RPS8, RPS9, RRBP1, RRP1, RRP15, RRP1B, RRP8, RRP9, RRS1, RSBN1, RSBN1L, RSL1D1, RSL24D1, RSRC1, RSRC2, RTCA, RTCB, RTF1, RTRAF, RUVBL1, RUVBL2, S100A9, SACK1G, SAE1, SAFB, SAFB2, SAMHD1, SAP18, SAP30BP, SART1, SART3, SCAF1, SCAF11, SCAF4, SCRIB, SEC11A, SEC13, SEC16A, SEC24B, SEC24C, SEH1L, SERBP1, SERPINF1, SERPINH1, SF1, SF3B1, SF3B2, SF3B3, SF3B6, SFN, SFPQ, SFXN1, SHKBP1, SHMT2, SIN3A, SLC16A1, SLC1A5, SLC25A11, SLC25A3, SLC25A6, SLC39A7, SLTM, SMARCA2, SMARCA4, SMARCA5, SMARCAL1, SMARCB1, SMARCC1, SMARCC2, SMARCD1, SMARCD2, SMARCD3, SMARCE1, SMC1A, SMC2, SMC3, SMC4, SMC5, SMC6, SMCHD1, SMNDC1, SND1, SNIP1, SNRNP200, SNRNP27, SNRNP70, SNRPA, SNRPA1, SNRPC, SNRPD1, SNRPD2, SNRPD3, SNRPE, SNRPF, SNRPG, SNTB2, SNU13, SNW1, SNX27, SON, SPATS2, SPATS2L, SPECC1L, SPOP, SPOUT1, SPR, SPTBN1, SPTLC1, SPTY2D1, SRBD1, SREK1, SREK1IP1, SRM, SRP14, SRP68, SRP72, SRP9, SRPK1, SRPK2, SRRM1, SRRM2, SRRT, SRSF1, SRSF12, SRSF2, SRSF3, SRSF4, SRSF5, SRSF6, SRSF7, SRSF8, SRSF9, SS18, SS18L1, SSB, SSBP1, SSR3, SSR4, SSRP1, STAT1, STAU1, STAU2, STEEP1, STK10, STOML2, STRAP, STRBP, STT3B, STUB1, SUB1, SUDS3, SUGP2, SUPT16H, SURF6, SYNCRIP, TAF15, TAF2, TAF3, TARBP2, TARDBP, TBK1, TBL1XR1, TBL2, TCERG1, TCF20, TCF25, TCOF1, TCP1, TDRD3, TECR, TFCP2, TFG, THOC2, THOC3, THRAP3, THUMPD3, THYN1, TIMM44, TIMM50, TJP1, TJP2, TKT, TLN1, TMA16, TMEM263, TMPO, TNRC18, TNRC6A, TNRC6B, TNRC6C, TOE1, TOMM40, TOP1, TOP2A, TOP2B, TOP3B, TP53, TP73, TPI1, TPR, TRA2A, TRA2B, TRAF3, TRAP1, TRIM21, TRIM25, TRIM27, TRIM28, TRIM4, TRIP12, TRMT10C, TRMT112, TRMT1L, TRMT6, TRMT61A, TSG101, TSLIG3A, TSLIG3B, TSR1, TTN, TUBA4A, TUBB, TUBB2A, TUBB2B, TUBGCP3, TUBGCP6, TUFM, TWNK, TXLNA, U2AF1, U2AF2, U2SURP, UBA1, UBAP2, UBAP2L, UBASH3B, UBE2S, UBTF, UBXN1, UPF1, UPF2, UPF3A, UPF3B, UQCRC1, UQCRC2, USP10, USP39, USP7, UTP18, UTP3, UTRN, VARS1, VCP, VDAC1, VDAC2, VDAC3, VIM, VIRMA, VPS26B, VPS28, VPS33B, VPS35, VPS37C, WARS1, WDCP, WDHD1, WDR12, WDR18, WDR26, WDR3, WDR33, WDR46, WDR5, WDR6, WDR76, WDR77, WDR82, WDR91, WRNIP1, XPC, XRCC5, XRCC6, XRN1, XRN2, YARS1, YBX1, YBX3, YLPM1, YPEL5, YTHDC1, YTHDC2, YTHDF2, YWHAB, YWHAE, YWHAG, YWHAH, YWHAQ, YWHAZ, ZBTB21, ZBTB9, ZC2HC1A, ZC3H11A, ZC3H13, ZC3H14, ZC3H15, ZC3H18, ZC3H4, ZC3HAV1, ZCCHC10, ZCCHC17, ZCCHC3, ZCCHC8, ZCCHC9, ZFC3H1, ZFP62, ZFR, ZKSCAN8, ZNF207, ZNF22, ZNF24, ZNF326, ZNF48, ZNF512, ZNF622, ZNF629, ZNF638, ZNF668, ZNF768, ZNF800, ZRANB2
